Source: Rummagene, which extracts columns of genes from supplementary tables. Genes are given as human symbols even where the study used another organism, and not in the table's order.

Genes (5): CXCL9, DKK3, IL33R, MMP3, REG3A
Column: BLOODA_ADV-2025-016624-mmc1.pdf-6-Unnamed_0

Paper: PMC12805280
